Source: Rummagene, which extracts columns of genes from supplementary tables. Genes are given as human symbols even where the study used another organism, and not in the table's order.

Genes (11): ACKR1, ASTN2, CEP164, CSF3R, DCP1A, IFI16, RNF169, SASH1, SPCS2, VSIG8, XRRA1
Column: v1.xml-Table_3-Closest_gene

Paper: PMC6541537
